Paper: PMC9827654
Source: Rummagene, which extracts columns of genes from supplementary tables. Genes are given as human symbols even where the study used another organism, and not in the table's order.

Column: 13072_2022_476_MOESM4_ESM.xlsx-Table_S4-Unnamed_1
Caption: clean reads and the mapping statistics of each sample were displayed in Additional file **4**  Additional file 4: Table S1. Summary of sequencing quality and reads alignment statistics of embryo gonads RNA-seq data. Table S2. DEGs in each cluster. Table S3. Summary of sequencing quality and reads alignment statistics of embryo gonads ATAC-seq data. Table S4. Summary of overlapping genes of embryo gonads RNA-seq and ATAC-seq data. Table S5. Record of hatching and genotype identification. Table S6. Record of artificial fertilization experiment. Table S7. Summary of sequencing quality and reads alignment statistics of adult gonads RNA-seq data. Table S8. Summary of common genes between embryo and adult gonads RNA-seq data and embryo gonads ATAC-seq data. Table S9. Primers used for sex PCR
Genes (920): NOTCH2 RASSF9 AKT3 WWP1 PTPN4 ISM1 ATP8A1 MYL2 CYP7B1 MFAP3L P2RX1 FNIP1 POFUT3 MBOAT2 SLC46A2 ZMYND11 BACH1 GSE1 CCDC92B FER ASPHD2 TOPORS RPL37 MGARP CDK18 NADK2 LHFPL6 DCLK3 BCAS1 SLCO4A1 DYNC1I1 SLC16A2 ADAMTS12 PNPO LIN7A NRG1 ATP5ME GADD45G TACR3 SMAD6 TMEM132C GLT8D2 PLP1 LRP4 SRCIN1 NUDT12 PPP3CA PLCXD3 THSD7B CUX2 KIF27 ZNF831 CUL4A ACKR4 GRM4 MXD4 MAST4 CDYL2 UBAP1 PLEKHB2 PROM1 PRICKLE1 DHRS3 GRID1 ZCCHC9 BCL9L LHX9 P2RY4 ARSK ARL6IP5 FBXL8 USP46 WASHC2C MYH11 PRNP ADGRA1 MISO1 F2RL2 SMAD9 MAP2 ARHGAP15 TGFBR2 RDH10 LNX1 CREB3L1 EBF3 GCNT2 NAALADL2 GNAQ APCDD1L FGD5 FBXO4 SPEF2 RIMOC1 PCGF3 FAT1 PLEKHN1 NAA35 PLTP MTREX FREM1 AXL F3 CACNA2D1 ARK2C ZBTB5 GRIK1 DACT1 ADTRP ITPR1 ARSI LPAR1 STYXL2 LEMD3 COL5A1 SECISBP2 PHF21A PPM1E MAP3K21 XPA TMEM198 SRP19 CRMP1 DOCK4 CXXC4 ZBTB35 AOPEP UTRN TRABD2A NCALD PTPRN2 ZNG1A CREG1 SYK SYT9 CHSY3 AK6 EGLN3 RERG PIK3IP1 TOX SLC16A9 OSBPL8 NCOA3 SORCS2 ADAMTS3 GDPD2 SKIL TBX1 GRIN3A DPYSL4 PLPP3 LRRC73 SGCG VOPP1 WWTR1 GNE PDE3B SLC45A3 ISOC2 VCAN STAB1 FAM174A RSPO2 VPS13A PKD1 SPSB4 FRMD6 ALCAM MEIS1 SARDH PAK1 ADIPOQ PALM2AKAP2 SRGAP1 DACH1 PLIN2 SCUBE1 EYA4 FRMD3 SOCS1 KCTD15 SH3TC1 C9orf72 GPHN NOL6 CYBRD1 FLVCR2 OPRM1 SIRPA SNX8 BMP2K RAI14 PRUNE2 FBN1 NFATC2 RRAD EYA1 PBX1 TRARG1 EPB41L3 MEF2C PTCH1 LYSMD3 MKX LDLRAD3 JAG1 ENPP2 IRF2 CDC14A COL26A1 MED18 IDNK TMOD1 ID2 PDGFD SC5D PROX1 KIF21A GRIN2C LPIN2 SRGAP3 LRCH2 DOCK5 RAB30 MGAT4A DST S1PR3 SOX9 TTC33 DENND4C GNA12 RBFOX3 NDST1 RPS6KA6 UFM1 RELN PHACTR2 PLPP1 PDGFRA PRRC2B SRPX2 SOX21 JAKMIP1 ITGA9 STRBP SGK2 ATG10 PDGFA SLC37A2 PSAP BTBD3 TXNIP EPHA4 FBP1 NDUFAF8 DHRS7 NECTIN4 KLF6 MAN1A1 TUT7 DTX1 SPATA18 FHOD3 ZNF521 ST6GAL2 BOC ELFN1 AGXT2 SNTA1 VIPR2 RLN3 SMIM3 ITIH5 DCTN3 ZC3HAV1 EPHX2 TAF1C RTN4R COQ10B ENDOD1 SLC26A7 ERCC8 SAMD11 EPB41L4A MYO1E SLC41A2 ATXN1 HOXB2 RPL17 TMEM167A LY75 ANGPTL1 CRYAB SMC5 ITGB3 ANOS1 DISC1 COL5A2 PDE1B SNTG1 TRIO PIK3AP1 MCCC2 HOXB9 HSPB9 CCN4 BCL6 CACNG2 ADCY6 GPX3 SH3RF1 PXDN ELMO3 OPTC DTWD2 SYT1 SLC38A9 CAAP1 TBX18 IGF2BP2 LIN28B MARCKSL1 PRXL2C COL9A2 PTPRM SERPINI1 GRB10 ADGRA2 COL14A1 DIRAS2 ERBB4 DMP1 RASGRF2 LRRC8D SETBP1 FKTN PLA2R1 GHR RNF157 ODF1 DAAM2 AJAP1 CHST10 WDR7 ELN HMOX2 CCDC102B ACAA2 ROBO2 VRTN TNIP1 LRRC42 IGFBP1 KCTD12 CWH43 CCDC112 KCNA4 MYLK KHDRBS3 BTBD19 SERINC5 PIEZO2 TNS1 WHAMM DGKB NIPAL1 PXDC1 BMPR2 PTPRD IL1R1 OSBPL5 KAT6B MTSS2 CAV1 OBSL1 GNG10 KIAA0232 RFLNA FKBP4 UBE2E2 FBP2 NRCAM WFS1 BTG1 GAS1 POLR3K TPGS2 FIGNL2 ANXA6 AUH GZMA WNT11 NFXL1 SLC26A1 RANBP3L SEMA3E EVA1B ALDH1A3 SLC44A3 DUSP7 GLIS3 CLEC3B TNRC6C ENPP6 ADAMTS6 COX7C ANK3 CPE XRCC4 SRFBP1 FAT4 MAP3K8 CDC14B GDA TMEM131L PLEKHH2 ANK2 MAP7 TMEM100 HIVEP1 ZCCHC7 IQSEC1 MBOAT1 UTS2B QNG1 RPS6 SANBR HECW1 MBNL2 ANKS1B DMRT1 PTGFRN ZFHX4 COMMD10 HCFC2 ANKRD9 SVEP1 FADS2 AHR PPIC CAMK4 TLE3 MOCS2 KCNG1 NAV3 PRKAR2B FRMPD4 CYTH3 GATA5 EDN1 NDFIP2 GJC2 CRHBP MAP3K5 ZAP70 MSI1 ZEB2 PLEKHH1 GADL1 IL6ST GBGT1 RICTOR CCDC125 PITX2 FGF18 GNGT2 SESN2 TMEM47 LGALSL MTMR12 COL3A1 ARRDC3 MMP16 AGPAT4 CYTIP ESRRG PRSS35 FAM219A CLYBL TMSB4X OPCML CTSK DNAI1 ALPK3 GARRE1 ROR2 PDE10A REEP5 ZBTB18 NFYA DACH2 PIK3R1 PCDH7 TMEM106B ST6GALNAC2 CPEB2 COL1A2 TWIST1 NELL2 KLF15 SSBP2 PSAT1 LXN SYNDIG1L PDE9A TRHDE SEPTIN9 NIM1K STX7 ALDH5A1 ALDH7A1 GPR135 ZNF536 MAMDC2 SMIM5 MAPK8IP3 TAX1BP3 CEP78 PLCG1 GRB14 CTNS SLC26A4 GPR21 MEX3B EPHA7 PLCD1 RGL1 LMO7 ZNF804A TSKU TOB1 AP3B1 FZD4 DMRT3 GCNT1 ARSJ LTBP2 PCDH10 ASTN2 IDH1 ADAMTS10 TEK CPLANE1 OLFM1 CYP26B1 SH3D19 EMP2 GPR20 DEXI RAB39A GPT2 ITGA8 SCARA5 AFF3 LMO3 PLAG1 SLC16A7 DCN FNBP1 UBE2QL1 SNX24 NLGN3 MLH1 CDO1 EGR1 PPM1H PRELP EGR3 YTHDC2 NSA2 ARSB NUMB MSX1 NPTN MDK ARB2A CD5 NEURL1B PRKCE BMP5 GLIS1 NFIX CTSV CALCRL PTPN5 SYNE2 SORL1 SLIT1 MAF PDZRN3 INHA IFT27 TDRD7 CDKN1B DRD3 HABP4 ARID3A BMF ST3GAL6 MAML2 LAMA1 FBN2 LAMA4 SLC22A16 KGD4 CBR4 SH3PXD2A TRIM23 DENND5B CRIM1 HTR2C SPRY2 RIC1 CTH IGF2 MRPS30 LRIG3 USP43 BCL2L11 ACAT2 GNAL MRPL50 DNAAF9 PTGER4 TMEM174 LAMB4 GPX8 TIAM2 APBB1IP NPR2 DOK5 CNTN4 CORIN TRANK1 CASZ1 CNTFR STXBP5 KCNIP2 CLDN5 MSC TRAF5 NUDT2 FZD7 FANCC ASXL3 GABRA4 S1PR1 ANXA1 PSTPIP2 UBASH3B SOX8 ENTPD1 PCMTD1 USP44 ABCC6 NTNG1 GRIA2 TET2 CERS1 ATE1 COL1A1 CPT1A POLR1E CDH2 SLC22A23 BRD10 SLAMF8 RAD1 ACOT12 RUNX2 USP53 TOX3 C14orf132 ADAMTS1 PARP3 SLCO4C1 RHBDL3 PAQR8 C5orf34 DPF1 DMXL1 PROK2 SEMA5A PLCL1 TMTC1 ZFPM2 ITGB8 NCOA1 SENP7 AFAP1L2 TSC22D4 CETN3 PTPRN TPST1 SGTB CADM3 CNTN1 DPP6 AMACR TMEM175 MITF LIMD2 EPHA3 AMER3 HAGHL SVOPL ATOH8 LRRK1 HLF CYP3A4 CBX7 GAREM2 HSD17B4 ACOT11 KCNT2 SERTAD4 MCAM DUSP5 CCL19 RNF180 THSD4 GUCY1A2 KCNS2 LARP1B NXPH1 BBOX1 ALDH1A1 LGALS8 GRM7 NEK5 PTPRJ KIF26B ATOSB PREX2 RBP5 KLHL5 CAV2 FBXL3 ARHGEF3 TMEM38B GRAMD2B KMT2E SLC1A1 ATP2B4 SLC44A1 ARHGAP28 C1orf198 FSD1L NR5A2 TMEM229B HDHD2 GATA3 BRINP1 GJD2 IL13RA2 SFRP1 LYRM7 PGM5 CDH11 SELENBP1 SUSD1 RHOJ TBC1D4 TEC CCBE1 MGAT5B PLXNA4 SLC8A1 CNTNAP5 STXBP5L LINGO2 TMEM51 MRAS PRLR HSPB3 AMH IL31RA AKAP7 AGRN MICALL2 CCNH LRP1 MAP1A LURAP1L TECPR1 GASK1B SKAP1 TTYH3 CMKLR1 MARCHF3 IQGAP2 SPTLC1 WNT5A TRIB1 SLC45A2 TESC ALDH6A1 NECTIN3 NRARP PRDM14 CNP SUSD4 ZFHX3 NMRK1 SRC PCGF5 ABCA1 RETSAT TRPM6 ADAMTS19 PLEKHO1 BRSK1 SLC25A46 HAS2 ABCA5 MEGF10 CALCA CD24 DAPK1 KIAA0513 CABP7 MSH3 LGR5 EVA1C WDR70 PVALB CNNM1 FMNL2 RPL22L1 RNF149 NREP ZNF423 ENC1 ETV4 CYTH1 NCKIPSD MIXL1 NFIC CERT1 BCAN MXRA8 C17orf75 NEU4 HEXB VAV3 CRISPLD1 PNRC1 ZNF462 NEURL1 FOXJ1 VEGFC KIAA1328 AGTR2 NDST3 OAT RLBP1 NKX6-2 TGM2 ATP6V1G3 GRHPR PTPN3 MERTK SCNN1G SCG2 RBM47 CFC1 ZHX3 PLEKHG1 SCNN1B RASL11B PLK2 MYOM1 FOXO6 ARHGAP12 GPR37 MLLT6 SGCD USP12 FMNL1 FSTL4 PFKFB3 COL8A1 INHBB SNX2 NCOA7 MGST1 JPH3 ABHD17B ANTXR2 FGD4 GNS SREK1IP1 VTN SEMA4D NCKAP5 SATB1 FOXC1 AMPH SCRN1 KCNT1 MRPL17 NKTR ZBTB47 ANTXRL SYNPO CHST2 SLC2A14 NDUFS4 MATCAP2 CHRNA9 FZD3 GALT PIK3C3 VILL BCL2 ALDOB NPC2 CADM2 JHY

Column: 13072_2022_476_MOESM4_ESM.xlsx-Table_S4-Unnamed_3
Genes (421): TOR4A USP18 GABRA3 KIF14 PITPNM3 DCTD NCAPG STK17B ADH4 VSTM2B NPNT IFIH1 MLC1 VWA2 PDE7B ANXA2 MEGF11 TRAF2 TRIM55 FOSL2 GNB5 DMRTB1 MID1 PTCHD1 C11orf87 SLC35F4 GATA6 PHLPP1 MFGE8 GHSR GFI1 ZNF704 SYPL1 EDNRB GFPT2 HSPA13 RHPN1 ST6GALNAC3 BARD1 NTN1 GRPR MINAR1 GLIPR2 CCN1 ELAPOR2 SPP2 SLCO3A1 TDP2 ARAP2 ABCC4 SLITRK6 RBM24 CXCL14 PROKR1 NHLRC3 DSP GYPC NCEH1 TDRP RTN1 MX1 NPAS2 GPC1 LRRN4 CAMK1D P3H2 BMP4 STEAP3 DAW1 COPS8 ELAVL4 NXPH2 TBXAS1 CRACD CALCR NRG2 RPL17 PDLIM3 RASSF7 USP40 PODXL TRPC7 NEO1 CDKN1A IFITM10 FAR2 STAR RAPH1 WNT8A RIPPLY3 LRIG1 CABP1 PRAG1 CDH4 GFPT1 ALKAL2 GPC3 TNFSF13B ACKR2 GREM2 LEF1 GPR149 NAPEPLD LTBP1 SMYD1 ABHD6 HES6 SLC35F1 LAG3 SQLE PCSK5 OTUD7A FREM2 CACNA1S RASGEF1C TMEM182 APCDD1 PCDH19 LRP11 TCF24 RPS6KA1 AQP4 ALX4 BLVRA CAMKK1 ITGB5 NKAIN4 MYF5 SUSD5 ASPNAT CD2AP CFAP20DC SPART BDNF HSF2 FOXP1 GALNT11 NABP1 PLA2G4A NPY HTR1E MYOT F13A1 FGFR3 HJURP GALNT2 PGM2L1 SIDT1 TRABD2B POR BCL2L10 ABITRAM CMPK2 CCN3 TYR BHLHE23 NTN3 ANK1 TM7SF3 SHROOM3 TIPE1 SLC41A3 TEX10 TGIF1 MATN2 TMEM45A KCNF1 PTPRZ1 SMARCA5 CDKL2 PAK5 FTO AR NTMT2 SLC8A3 SALL1 CCNE2 GXYLT2 DUSP14 BCL2L14 MME LYPD6 RD3L CXADR SPIDR NANOS1 CDK14 MYC ASIC2 FANCF HEY1 MCTP2 PLXNA2 DKK3 IRF1 TNFSF10 ARL4C TMEM123 MYB RIPK4 GALNT15 GRAMD4 SLX4IP HORMAD2 UBE3D PLEK2 APLP2 WNT4 DMD JAG2 NAV2 CPZ HEBP2 ECT2 ESR1 PI15 ADK B3GNT5 TRPM8 PLPP5 ACP3 RGS3 BNC1 ADAMTS2 HEY2 WFDC1 GYG2 IGSF9B TTPA HNMT NKD1 RAMP1 ALOX5AP CRYBB1 FSHR TNIP3 TRIM45 BRDT ORC5 PARP12 SORCS1 PIF1 MAD2L1 GCH1 FOXL2 VAT1L OPTN PCYT1B MICAL2 SPON2 DUSP10 AKAP12 DEPDC1 DCLK1 CA12 VEGFD NHS SLC6A4 PAPPA SLN KCTD14 ITGA6 SYBU GLDN ATP10A DSG2 A4GNT GPRIN3 ARC ZDHHC4 UMOD GAS6 CYP17A1 SCAP VEGFA SIPA1L1 FBLN5 CRIP1 DOK7 ISLR2 GABRR2 COLEC12 GREB1 IL20RA PRKCB BMP3 HTR1B MTHFD1L CACUL1 ESYT3 ST3GAL5 KIF2A GTSE1 CRB2 SINHCAF CCDC88C SLC22A31 SPATS2L CHRM2 TPM2 CACNA1H NKAIN2 PRTG ADAMTS14 STK4 CLBA1 BMP2 FBXO43 CDH18 ZEB1 FABP3 TNFSF15 STON2 NDST4 PLCB2 PKP1 WNT10A RIMS2 NRTN CYP19A1 GMPR2 SMOC1 CDK8 DNAH1 HSF2BP UNC80 UCHL1 DDAH1 TNFRSF6B CHGB SEMA3C TBC1D14 ROR1 CALHM5 NR5A1 TSPAN13 BFSP2 PIK3R5 CDC20 CD8B2 HTR6 FYB2 CD80 SLC16A10 PAPOLG TAPBPL TGM4 CACNB4 CEP192 DCK USP35 SLC37A1 CLCN4 TMEM121 TMEM168 PPEF1 TEDC1 STK31 GRIN2B CNNM2 ITGA11 CNTN5 ARTN CSRNP3 RFC3 DCBLD1 SPON1 CACHD1 LHCGR SPIRE1 CHRNA7 EEPD1 RRM2 APELA NSG2 GPR85 HSPA4L ITPK1 SCEL SDC1 SPOCK2 FLRT3 CCDC85C PM20D2 ADARB2 HPF1 B4GALT6 TENM4 SLAIN1 NUP50 CNGA2 ADAMTS20 ZPLD1 JDP2 SP5 XK CD38 CHGA BMPR1B LMCD1 PLD1 PSD2 P4HA2 MYRF SOD3 RASGRF1 CAPN5 ADA NRP2 EGFR CCNA1 FOXP2 IGFBP2 HSD17B2 GTF2A1L SLIT3 PRKX SLC47A1 SLC29A1 ST8SIA6 NCAPG2

Column: 13072_2022_476_MOESM4_ESM.xlsx-Table_S4-Unnamed_5
Genes (441): LHFPL6 FN1 KATNAL2 IQSEC3 IL1R1 IFT27 KITLG CCBE1 RICTOR SERINC5 DACT1 ADAMTS12 PLAU PIK3AP1 ITGA9 PDE9A CWC27 NDUFS4 PPM1E INHA SMC5 GASK1B PDE3B GABRA4 CETN3 TRPM6 REEP5 RAB39A SSBP2 XPA PAK1 CD24 NELL2 BRSK1 TPGS2 PTGER4 MAP3K8 PRELP WDR41 MRPS30 CCDC171 SNX2 SEMA4D RPL22L1 PALM2AKAP2 DCTN3 ENDOD1 PSTPIP2 PIK3C3 C9orf72 LTA4H CAAP1 GHR BBOX1 SCARA5 FSD1L LURAP1L ISM1 NPTN LYRM7 CABP7 NUP155 BRIX1 FRMD3 PVALB TNFRSF11B ITIH5 MOCS2 PRLR ROBO2 TAF1C WDR7 TMC3 SLC8A1 MFAP3L CYP26B1 FGD4 FKTN AGTR2 PDGFD SEMA5A RNF180 GJC2 SGK2 BTF3 MSX1 SLC30A5 AP3B1 GUCY1A2 CPM GRAMD2B WNT5A VWA1 NTNG2 SLCO4A1 MAP3K5 LPAR1 TUT7 CRHBP AIF1L MAP1LC3C SPTLC1 COLEC10 NAALADL2 GCNT2 PLAA F2RL2 TARS1 COL5A1 RASSF10 HDHD2 OBSL1 FXN ACOT12 NR2E1 AFAP1L2 MYL2 ATP8A1 BTBD3 PCGF3 NSA2 DENND5B GALT OSBPL5 LDLRAD3 CTSK FBXL8 NOL6 TACR3 KIAA0513 RELN PTCD2 ISOC2 ARL6IP5 IL13RA2 NECTIN4 PROX1 LGALSL ARK2C CPE PRXL2C CBR4 PLP1 SLC22A23 SYK DAB2 NPR2 FBXO4 ERCC8 SLC27A6 SLC46A2 POFUT3 MICALL2 FYB1 MAP3K21 TRIM23 MCCC2 ZBTB35 ETV4 LRP4 DMXL1 RNF157 HSD17B4 MRC2 EGR1 COL9A2 ANGPTL1 ACAA2 MRAS DOCK5 NR5A2 GDPD2 GPX8 SOX9 PGM5 ARHGEF39 CHSY3 PHACTR2 SRP19 SPSB4 ERAP1 LYSMD3 ATG10 C9orf85 ARB2A TACC3 LRRC73 WWTR1 EBF1 KIF27 ASTN2 ABCA1 ENPP6 MRPL50 SUSD1 RNF149 FBN1 GLRX FADS2 ACTG2 NUDT2 IQSEC1 ZCCHC9 PDE4D MAST4 WASHC2C EPB41L4A PPIC GNAQ ADAMTS3 SYNE2 ST6GAL2 ENTREP1 GADD45G SRFBP1 CERT1 TBCA GKAP1 TMEM38B AMPH FANCC CXXC4 TOX3 VCP THSD4 PLIN2 PLA2R1 FZD3 PROM1 RAI14 CFC1 SELENBP1 ZFAND5 TSPAN5 COL3A1 PDGFRA TPST1 TEC MSC SETBP1 RAD1 PTPRD NADK2 CEP78 RIMOC1 SVEP1 MYOCD EDN1 RUNX2 PPM1H SNX24 GNG10 NUDT12 AK6 TLE4 LMBRD2 LAMB4 PTAR1 PGRMC1 EVA1B ZNG1A RPL17 ITGB8 OLFML2B TRABD2A GRIN2C PDZRN3 UBASH3B ATP5ME MTREX MITF TRAF5 GNA12 MEF2C CDK7 POLR1E IL31RA RNF20 HECW1 KIAA1328 MEGF10 RAB12 BTBD19 UBE2E2 TNIP1 HSDL2 MYLK C5orf34 SOX8 OLFM1 TBC1D8 SRC KCNB1 SSPN CLTA CA8 DMP1 ADGRG6 GRIP1 MGST1 GPR37 AGXT2 NDRG3 NIM1K EGLN3 IQGAP2 CCDC112 MSH3 NAV3 RAP1GAP2 CAMK4 NREP CNNM1 MARCKSL1 NEU4 SLC44A1 ADIPOQ PRKAR2B AGPAT4 USP43 NRCAM SLC38A9 BCAS1 GLIS3 VCAN ST8SIA5 LPIN2 NCOA7 RHBDL3 PIP5K1B RPS6 QNG1 DEXI ADAMTS19 THSD7B FIGNL2 PCDH10 HEXB KLF15 LAMA1 ZCCHC7 MYOM1 NAA35 RPL37 AOPEP MAN1A1 S1PR3 GCNT1 AFF3 TOPORS C17orf75 DNAI1 ARRDC3 PELO XRCC4 YTHDC2 CERS1 KGD4 CRABP2 MARCHF3 CREB3L1 FAM174A AMACR GNE HABP4 CACNG2 PLEKHN1 WDR70 SORL1 INHBB MAMDC2 DIRAS2 TXN INIP MGAT5B NRG1 ARSB CCNH FBN2 TMEM167A NMRK1 CPLANE1 AXL WIF1 MBNL2 TMEM175 KCNIP2 DTWD2 COMMD10 IL6ST OPCML RHOB CAV1 DTNA TMEM119 CYP7B1 CLEC3B ACAT2 VOPP1 KCNG1 MED18 COX7C PLK2 PCGF5 SPHK1 DYNC1I1 SRCIN1 FOCAD SPEF2 AMH TTC33 SPRY2 ALDH1A1 ITGA2 ALDH7A1 FREM1 COL9A3 DNM1L HTR1A IDNK MRPL17 ALPK3 TAX1BP3 ZNF608 FMOD PHAX NFYA TSC22D4 SLC45A3 ITGB3 BCL2 AGRN KCTD12 ITM2A ADAMTS10 HOXB9 DPP6 ANTXRL ZNF462 ZHX3 KCTD15

Column: 13072_2022_476_MOESM4_ESM.xlsx-Table_S4-Unnamed_7
Genes (246): ESR1 PAK5 TNFSF15 ALX4 GNB5 RIPPLY3 FBLN5 TFPI2 MYF5 ANKEF1 TMEM125 LRRN4 CYP19A1 B3GNT5 NEO1 COLEC12 FLRT3 ISLR2 PLA2G4A RIPPLY2 CACNG3 CDH18 CHGA CLCN4 GYPC VAT1L ADH4 PRKAR2A ADAMTS14 ABHD6 ENOX1 TRIM55 HABP2 CCKAR SCEL TSGA10 PRTG ELAVL4 IL20RA BANK1 NCAPG2 TNFSF10 CXADR SLC8A3 GREB1 SHROOM3 GFPT2 USP54 CRB2 CYP3A5 SLC1A2 RGS20 ARC MAP7D2 GAB3 ACP3 ABCC4 GDF6 RTN1 RBPMS SOX11 BFSP2 P3H2 PTPRT TMEM108 MYRF UNC80 PGM2L1 VWA2 ALOX5AP KCNK15 RSPO1 GJB6 GMNN TM7SF3 STAR TP63 WNT2 CCNA1 GALNT11 CCNE2 GTF2A1L CCDC92 LTBP1 CSRNP3 PDE11A GLDN NDNF FOXP1 KIAA1549L PTPN14 SLC16A10 TPBG HTR1B STEAP3 FGFR3 ITGA11 B3GALT2 LEF1 SBSPON GALNT15 SLC6A15 UBE3D SYPL1 GJA1 TNIP3 RPL17 PDC NYAP2 PPARGC1A MCTP2 TLL1 PARP12 ESRP2 ZP3 KDM2B CYP26A1 APCDD1 HEY2 TMEM121 HEBP2 SCRG1 DSP PCYT1B PIM3 FOSL2 ADAMTS17 CYP17A1 CXCL14 BCAT1 KLHL14 SLN FREM2 FTO ARTN GTF2IRD1 BMP4 CCDC88C GLIPR2 SIK1 SORCS1 MLNR PTN GCH1 SGPP2 TCF21 NKAIN4 BMPR1B TRPM7 PRKG2 FOXL2 FBXO43 IFITM10 DMRTB1 CSPG5 BMP2 UMOD SPP2 SLIT3 SAMD12 ESYT3 CCDC85C CACNB2 CPZ NOS2 SIDT1 SLC35F4 AQP4 GRIA3 GAREM1 RALYL NPNT SLC35G1 FSHR GALNT2 SEMA3E TBXAS1 INPP5F TDRD15 PAPOLG DKK3 MFGE8 PLEK2 HNMT AMIGO2 MOV10L1 TMEM45A CACHD1 SMIM18 GRPR DUSP14 CABP1 CD80 BRDT ATP10A RIPK4 SLC22A31 EDNRB CHRM2 CNTN4 KHDRBS2 RASSF7 PDLIM3 SCUBE2 ISL2 LRRC4C DPP10 PLPP5 RPS6KA2 SPIRE1 PDE7B IGSF21 RAB11FIP4 CLDN2 SPON1 ACSL4 MYOT CDK8 TMEM86A SOD3 RHPN1 CCNJL IGFBP2 CBFA2T3 NRG2 RUNDC3B GREM2 FAM124A CBLN2 TRMT9B EPHA5 ASPNAT NRSN1 ICOS GATA6 SLC7A11 XK NKAIN3 GPR85 NKAIN2 MICAL2 PALS1 LHCGR SLC30A8 CLBA1 SLITRK6

Column: 13072_2022_476_MOESM4_ESM.xlsx-Table_S4-Unnamed_9
Genes (131): SH3PXD2A UBE2G1 ODF1 ATP6V1G3 HPSE2 PIEZO2 ARHGAP15 AKR1B10 TRPA1 GRM4 SLC38A11 CHAT CCNJL MN1 SNX7 GRIK1 CADM2 ERC2 ADAMTS12 SLC16A2 NCALD PXYLP1 EPHA3 LINGO2 CYBRD1 FBN2 ARSI SLCO4A1 PDE1B SYNDIG1L DMRT1 PTGFRN EPB41L3 FILIP1 CYB5A RGS8 F3 ALCAM PLEKHH2 NTRK3 MYCN AMER3 CUX2 MAGI2 THSD4 SEMA3E GTF2IRD1 PDE10A FRMPD4 KCNQ1 LAMA1 AMIGO2 TOX SLC26A7 GABRG3 S1PR1 FRMD3 LRRC4C CRACR2B PLEKHH1 SHISAL1 AGPAT4 CSMD1 PTPRN2 GDF6 ID2 PLXNA4 EPHA4 ALDH1A1 ANO3 RELN FAT4 NAV3 GLIS1 TRHDE VDAC1 C1orf198 RAG2 EDAR MKX MBOAT1 SORCS2 FZD7 TMEM132C CHRNA9 CACNB2 GATA5 NOS2 RUNX1T1 SHANK2 JAKMIP1 TMEM100 GSE1 SEMA5A PRTG MBOAT2 SLC6A15 RASSF9 IPMK MEIS1 ZNF503 MAP3K5 DOCK9 RPS6KA2 FYN CALCRL PCDH10 SOX9 CACNG2 GDPD4 PAK1 NEBL GCNT2 SGCD TOX3 PPFIA2 TRANK1 GNS TRIB1 SLC18A3 AGRN COL26A1 LHX9 LPAR1 LRRC58 GADL1 KIF21A ADGRB1 TRABD2A AHR PRKG2

Column: 13072_2022_476_MOESM4_ESM.xlsx-Table_S4-Unnamed_11
Genes (33): GABRA3 BASP1 VWC2 HTR6 SYTL1 TRIM55 PKP1 CFAP20DC CAPN5 NCF2 GPC1 CACUL1 WNT10A ALOX5AP IGSF9B SLN GUCY1A2 FGFR3 EGF MX1 PLXNA2 MATN2 CNGA2 PAK5 ROR1 A4GNT CABP1 NPY GPRIN3 GAS6 AR WNT8A CA12

Column: 13072_2022_476_MOESM4_ESM.xlsx-Table_S8-Unnamed_1
Genes (135): MSH3 FRMD3 ERCC8 WDR41 TBCA NAA35 RIMOC1 ERAP1 ARHGEF39 KATNAL2 WDR70 INIP XPA MTREX ZCCHC9 BTF3 ARB2A EVA1B MRPL50 HEXB EPB41L4A CWC27 SRFBP1 NUDT2 PELO ZFAND5 PPM1H KIAA1328 ATP5ME FAM174A AOPEP S1PR3 PCGF3 SNX24 DCTN3 KIF27 CEP78 ADAMTS12 CCDC112 NSA2 CPLANE1 CCDC171 SRP19 IL31RA ZCCHC7 MED18 MOCS2 BRIX1 GKAP1 CFC1 SLC38A9 RPS6 GALT PLK2 TAF1C SGK2 CAAP1 TRAF5 SMC5 MAST4 AGXT2 COMMD10 PTCD2 C5orf34 CAMK4 MARCHF3 RAD1 VCP FMOD YTHDC2 TPGS2 HDHD2 DTWD2 NUP155 IDNK SRCIN1 ARRDC3 PLAA OSBPL5 IQSEC1 FSD1L CERT1 AFAP1L2 NREP TUT7 WDR7 TRIM23 QNG1 PTGER4 TRABD2A ZBTB35 C9orf72 COL9A3 TLE4 C9orf85 SPEF2 DNAI1 GNG10 LYRM7 IL6ST TRPM6 RPL17 FXN AK6 PRLR SERINC5 FBXO4 SSBP2 ZNF608 SPTLC1 POLR1E NPR2 HSD17B4 NMRK1 NDUFS4 TACR3 ZNG1A RNF20 CXXC4 SNX2 SORL1 NOL6 KGD4 GLIS3 CCNH SLC22A23 CDK7 SCARA5 HABP4 MRPL17 MRPS30 TTC33 GADD45G CETN3 VOPP1

Column: 13072_2022_476_MOESM4_ESM.xlsx-Table_S8-Unnamed_3
Genes (42): TNFSF10 PDLIM3 GJB6 TNIP3 ESR1 CD80 KHDRBS2 MICAL2 ESRP2 MFGE8 BFSP2 DSP BCAT1 COLEC12 BMPR1B TDRD15 ENOX1 FOXL2 TLL1 DPP10 TPBG DKK3 TFPI2 RIPK4 PDE7B SLC16A10 RPL17 TCF21 ADAMTS14 PRKG2 PRTG EDNRB SOD3 CCNJL DMRTB1 GLIPR2 LTBP1 PTPN14 ADH4 EPHA5 GAREM1 AQP4
